Paper: PMC12072970
Gene lists read by software from the paper's tables and supplementary files (Rummagene). Names were converted to human gene symbols, whatever the organism studied; row order is not kept.

Column: jcm-14-02913.nxml-Table_A1-Unnamed_3; jcm-14-02913.nxml-Table_1-Spinal_Level
Genes (5): C5 C6 C7 CD2 CYRIB
